Gene lists read by software from the paper's tables and supplementary files (Rummagene). Names were converted to human gene symbols, whatever the organism studied; row order is not kept.

Genes (20): RPL3, PTCHD4, EXOC6B, SCARA5, PITPNM1, NRAS, SHOX2, IGSF3, IRAG1, KLKB1, SPRR2E, SON, ANK2, AKR1C1, RRH, GEN1, FAM131C, DGKD, KLHL20, KIT
Column: CNR2-6-e1746-s002.xls-1-Unnamed_0; CNR2-6-e1746-s002.xls-14-Unnamed_0
Caption: present in multiple patients. Six of our 26 AML patients had mutations in the NPM**1**  Supplemental Table 1: List of mutated genes with variant classification and variant type for each patient.”  Click here for additional data file

Genes (21): INTS5, OR52N2, OCA2, CELA3A, NR4A3, LGALS16, PCDH18, NPM1, PABPC1, EZH2, HCAR3, EPHA2, PTCH1, NLRP5, FLRT3, CBL, SPRR2E, CLRN1, PCDH15, CDV3, IRF2BPL
Column: CNR2-6-e1746-s002.xls-2-Unnamed_0

Genes (19): SLC12A2, GRHL3, SYT4, GFRA3, DLL3, RPL36, MCAM, IRAG1, OR8B3, FREM1, PLVAP, ADCY2, CAV3, FLNC, H1-1, PER1, MT-ND6, SCRN2, SLC30A2
Column: CNR2-6-e1746-s002.xls-3-Unnamed_0

Genes (37): IDH1, DDX53, FBXO3, CSPG4, ZXDC, PABPC1, PLAC9, MUC17, ATXN7L1, CAP2, VIPR2, PNPLA2, CLIP1, MYO18B, PCDH15, SMC1A, PROZ, LRTM3, SMARCA4, ANKRD36C, RHPN1, ZNF717, UGT2B28, UBR4, PTPN4, CEP350, CNTN3, FAM171B, TMEM87B, ARRDC4, PXN, LRIG2, GOLGA6L6, VWF, PCDHGB1, U2AF2, ADAMTSL3
Column: CNR2-6-e1746-s002.xls-4-Unnamed_0

Genes (19): DISP3, WT1, MRPS15, HTR3A, CCKBR, BEGAIN, RNF20, HLTF, LDB1, IFNA7, EPB41L4B, BBIP1, ASH1L, PLK1, SPATA31H1, PABPC1, TIE1, MT-ND5, KMT2A
Column: CNR2-6-e1746-s002.xls-5-Unnamed_0

Genes (29): ANO8, CES1, IDH2, CNTNAP1, ITIH5, RBMXL1, SLC39A6, ITGAD, TWNK, MUC3A, BCOR, TET2, TM4SF5, MYH6, MAP3K21, FLG, TMEM230, ADAMTS8, ABCC9, SLC9A7, COG4, USH2A, ADGRD1, MYH14, NBPF11, ZNF443, DNMT3A, ZNF527, RUNX1
Column: CNR2-6-e1746-s002.xls-6-Unnamed_0

Genes (32): LACTBL1, KLF17, TERB2, FLT3, IDH1, SEC63, BTNL8, HUNK, CEP55, CDC14C, ANOS1, HSPB9, NECAB2, NPM1, FRYL, SPATA31F3, MT-ND5, KAT6B, SCN4A, SLC35F4, TTN, FAM47C, HCN2, FAT3, HPS4, GPAT2, USP9X, SPATA31F1, NETO1, SIRPA, EIF2S1, ERO1B
Column: CNR2-6-e1746-s002.xls-7-Unnamed_0

Genes (14): ATP5F1A, KCNK12, CDH24, BCOR, TET2, MT-CO1, ZNF831, FRG2C, KRAS, SPACA1, WDR17, IFI30, TATDN1, SPI1
Column: CNR2-6-e1746-s002.xls-8-Unnamed_0

Genes (20): MUC3A, WDR43, AOC1, C19orf67, SHISAL2A, DNMT3A, GMPS, PRAMEF17, RNPEP, TMC7, PCDHB10, CNTNAP4, TPTE2, CERS4, KRT76, DNAH8, MT-ND4, TNRC6C, EVPL, DDOST
Column: CNR2-6-e1746-s002.xls-9-Unnamed_0

Genes (33): GHR, ACSL5, CSMD3, SUPT16H, LCE1B, CUEDC2, NOTCH2NLC, WRN, PLEC, PRRT4, NRDC, PDZRN4, SAP130, TET2, KRABD3, CEBPA, EPAS1, TMEM161B, ROS1, GRK7, PRSS3, MYH2, MBNL1, CHPF2, LTF, GRIA2, TDRD6, SYT2, BDNF, SEMA3A, AHI1, GTF3C3, MT-ND4
Column: CNR2-6-e1746-s002.xls-10-Unnamed_0

Genes (27): OR2T33, MUC16, IDH2, EPC1, CAMK2A, MRGPRD, DRC1, MT-ND5, TMEFF2, VCAN, ZNF469, ZNF165, GATA2, ST14, RBM47, OR1S2, MUC3A, AHCTF1, KCNB2, TMPRSS15, CHIT1, NEB, SLC46A3, NRG2, DENND1A, NPM1, NEK10
Column: CNR2-6-e1746-s002.xls-11-Unnamed_0

Genes (29): TK1, ZNF844, FBXO15, COL6A3, ASIC4, STAT6, FMR1NB, SPHKAP, NUDT12, FRG2C, PIF1, USP6, POSTN, NSD3, CYP11B2, ADGRL1, GLG1, CLCA1, KMT5C, MVB12A, MAP7D3, DNAH2, ERAP2, MVD, CDC5L, MT-CYB, SGCE, PRR12, KRT74
Column: CNR2-6-e1746-s002.xls-12-Unnamed_0

Genes (26): CIMAP2, TRIOBP, FSTL5, TECTB, MPZ, NKPD1, MUC3A, PALM, GRK6, XPO6, ZNF687, PLEKHA5, RXFP4, MT-ND4L, CLEC4C, ADAMTSL3, RBPJ, POSTN, MT-CYB, LCE1A, CLDN15, HRH3, KIF24, NKTR, FMN2, CFAP300
Column: CNR2-6-e1746-s002.xls-13-Unnamed_0

Genes (37): AIG1, CERS6, RERE, OR1L6, TBC1D5, PLIN4, FMO3, PSMA6, ABAT, OR5H1, MINAR1, CLCNKA, TNN, ABCB4, CSPG4, MT-ND4, PCDHGA1, IVL, PDE4DIP, HCAR3, MAMDC4, KLHL30, ZNF705G, OR8B3, REM2, SLC34A2, MT-CYB, MMAB, IDH1, PCDHB9, ANKRD36B, IL1RN, CELA3B, GGT7, MUC3A, FRG2C, NPM1
Column: CNR2-6-e1746-s002.xls-15-Unnamed_0

Genes (53): CLTC, FLT3, SLC26A9, PCNX3, MT-CO1, PRDM9, PARP4, RUNX1, TBC1D5, PEG3, PDE6A, PLIN4, LRRC7, ZNF839, TYW1B, BCOR, DNMT3A, STAG2, CACNA1I, LRP1, LAMA2, FGFRL1, MT-ND4, MUC5B, AHNAK2, LYZL2, DPF3, RBMX, MYH9, ASMTL, RALGAPA1, SYN2, MT-ND2, MOCS3, ZBED11, MAP1A, CHAF1B, SEMA6A, STARD13, WAC, AEBP1, KRT32, NRXN2, MT-CO3, MTHFSD, MEGF6, CORO6, ARRDC5, ESPNL, NRXN1, IGFL1, CBL, KMT2B
Column: CNR2-6-e1746-s002.xls-16-Unnamed_0

Genes (24): FLG2, KRTAP10-2, DTX4, MT-CO3, H2AC13, OR10G7, TPRN, DNAH5, BRPF1, TACC1, SELENOS, POLR1A, NISCH, DISP2, TRAPPC9, MSL2, CNOT2, SLC19A1, PLCH1, ANKRD36, OR8G5, DNAAF5, TXNDC5, MUC5AC
Column: CNR2-6-e1746-s002.xls-17-Unnamed_0

Genes (35): GBF1, CDC50B, ELL2, UBE2W, GIMAP1, CYP2A6, MUC5AC, EXOC6B, PCNA, ZNF862, SHISA9, NME4, CCR10, NUP205, IFT70A, SPRR2E, SLC68A1, HMGXB4, SPTAN1, SHPRH, MID1, CAMK2A, PTPN11, OR2T8, CDK5RAP1, WLS, ATP10A, TYW1, LIPT1, EPYC, UBFD1, MUC5B, TSPYL2, PKHD1L1, LZTR1
Column: CNR2-6-e1746-s002.xls-18-Unnamed_0

Genes (17): SLF2, ACSL4, DNAH3, HERC2, OR2T34, CACNA1A, MUC5AC, ADGRG3, PFAS, THBS1, INTS11, TBCEL, TMED8, POM121, WASHC2A, GP2, ZNF579
Column: CNR2-6-e1746-s002.xls-19-Unnamed_0

Genes (45): HMGA1, MUC5AC, AHNAK2, FHIP1B, NRAS, NKX2-3, TTC27, ESPN, ZNF860, ODF1, EP400, PAK2, GOLGA8S, SUSD2, MAML3, SLC15A4, COL11A1, PLCL1, GXYLT2, SLC6A19, TRPM3, VCX, MN1, HRNR, MC4R, NUP85, TENT4B, GOLGA6L6, PRKDC, DES, MT-CO2, ZNF736, LRRC25, VPS13D, WT1, DSPP, FAM131C, FNDC1, MT-CO1, MT-ND3, THAP12, TMEM178A, OR8G3, FBXO38, ZFHX4
Column: CNR2-6-e1746-s002.xls-20-Unnamed_0

Genes (59): HCAR2, FGFR4, JMJD7-PLA2G4B, TRAF4, DRC3, OR5D13, ARHGEF4, PCDH15, FBXW4, CRELD1, CPQ, DNAH11, KRAS, WASF3, AKAP3, ZNF567, KLF14, NIT2, NPIPB9, NF1, NKX6-3, GRID2IP, IGFN1, LCORL, ACACB, PDE7A, EPHA5, AEBP1, COL4A1, GYPA, MUC17, DYSF, CACNA1A, FBXW10B, NFIB, LGALS9C, ANP32A, PCDHA2, ANK2, BAHD1, RBM33, EPHA2, RAB5B, GLI2, EXO5, RGS11, B4GALNT2, CMPK1, ROPN1B, FLNC, CHD8, KCNV1, MT-CYB, PDZRN3, CRACD, PXK, MAP6, RNF26, TRPC6
Column: CNR2-6-e1746-s002.xls-21-Unnamed_0

Genes (54): GRIA1, NUP50, LARGE2, LYZL2, FRG2C, NBPF12, DAZAP1, BCAP31, UGT2B28, BAIAP3, DRC1, SACK1A, SSU72L2, MAVS, PLBD1, ESAM, KRT15, PCDHB16, MT-ND4, PLIN4, ZNF182, ZNF761, PASD1, UBAP1L, PRSS3, NAALADL1, TXNRD3, TRPM6, REST, RBM27, SLC16A8, OR11H2, FLT3, GFOD2, UIMC1, SPRED2, EPG5, IDS, KRTAP11-1, PITPNM1, DAAM2, CNTNAP3, SHANK1, LRRC74B, COL4A1, CCDC159, TRPM5, ACAN, ACSM5, FAM186B, ZNF189, CCDC158, RSPH6A, RPTOR
Column: CNR2-6-e1746-s002.xls-22-Unnamed_0

Genes (49): LGALS9C, DNAH17, RYR1, OPTN, CSMD1, TET2, BAHCC1, OR10G4, ARMC3, PTPN11, DACT2, YPEL4, USP6NL, NPM1, DNMT3A, MBD6, SLC22A10, MT-CO1, PRAMEF2, SH2D7, ACSM4, FBL, MIOX, CTCF, DNHD1, OBSCN, COMTD1, RBMX, SORBS2, OR2T8, EPG5, ELFN2, ZNF417, SRD5A2, MYO18B, SERPINA9, FAM153A, DNAH9, ZNF462, NMD3, PAPPA2, USH2A, ATP1A1, LRRN3, TTN, MYOM3, NBPF26, DDX17, CCAR1
Column: CNR2-6-e1746-s002.xls-23-Unnamed_0

Genes (171): ADRB2, PRAMEF4, DHX33, IMPG1, ZAN, FHOD3, HIPK3, APOBEC3F, CDK5RAP1, MT-CYB, PILRB, SPMIP4, BAIAP2L1, SCIMP, TCOF1, ZNF888, ZNF407, VCAN, MYH6, HDAC9, ZNF117, FLG, SERPINA5, LCP2, EXOC3L4, PAPOLB, NRCAM, RBAK, DDX27, OR6C3, SPINK6, BPI, SEMA3D, SLC14A2, DDC, METTL27, SLC2A4, ACCSL, CDC20B, ANKRD31, FRY, CLCN1, NYAP1, NAA38, ANKMY2, C7orf57, NME8, CEACAM1, PGM3, COPG2, CARD6, ITGA1, ANKRD36C, TUBB1, MAST1, COMP, UBQLN1, FCGBP, FECH, NDST1, BIRC6, ASGR1, PABPC1, SVIL, KIAA0825, KRT36, SSMEM1, MST1, PHIP, TANGO6, TRRAP, FAM170A, ALPK2, JKAMP, HAPLN3, SLC34A3, C1D, SPINK5, MUC3A, FOXP4, STAG3, NPY, STK10, ITGB8, PSMB6, PLXNA4, ANLN, THBS4, BAZ2A, ZC3HAV1, ZNF285, ABCB1, SF3B5, PMPCB, ZYG11A, TRIP6, TRPC7, OR2F1, AGR2, HUS1, DNAH11, ATP8B1, TCTA, FREM1, IMMT, ZC3HAV1L, SAMD9L, CDH26, AK2, MKRN1, BTBD16, CADPS2, CYFIP2, CFAP69, RGS8, IGFN1, GCC1, GCNT4, ADAM22, AKAP9, PKD1L1, GARIN3, ABCA13, OTOG, TCF7L1, NBPF3, TSHZ1, NBPF12, USP6, THSD7A, FMC1-LUC7L2, SENP6, DCHS2, CCDC178, NUDT12, SLC12A9, CDH20, SLC14A1, ATP9B, LMTK2, DDX11, TMPRSS9, LAMB4, ERAP1, UNC5C, TTK, JADE2, BMPER, HBP1, TNS3, FEZF1, APC, EXOC4, PIDD1, FYB1, VWDE, CFTR, AP4M1, MYO15A, DKKL1, SDK1, CNTNAP2, PCYOX1, SVOPL, ARHGEF28, PIMREG, CTTNBP2, TREML4, IRAK1BP1, ABCB5, ASB3
Column: CNR2-6-e1746-s002.xls-24-Unnamed_0

Genes (45): MPPE1, ACAP1, PCDHB7, NPM1, PTPRG, LTF, POP5, NUP214, NUP160, SCRN3, TLR7, IQSEC2, SUSD2, MAST4, MT-ND5, PLXNB3, PSD3, CCT5, AGAP9, MT-CO3, OR2T8, GHRH, GOLGA6L7, TPSAB1, ASXL3, MYH7B, GATA2, ZNF668, BAHCC1, GLS2, MT-ND1, MT-CO1, PARP6, ZNF516, SULT1A2, PRTG, KLF17, TRIM72, ADCYAP1R1, IFNL2, PNPLA1, FLT3, PTPN7, OLFML2A, PCDH7
Column: CNR2-6-e1746-s002.xls-25-Unnamed_0

Genes (568): NCOA5, MAP3K6, DDI2, UBE4B, GBP3, C2CD2L, DEAF1, SLC24A4, WDR27, ZNF836, ITIH4, CSAG1, OCA2, ITIH5, GCNT3, C6orf118, KLHL36, ACOX3, HMCN2, SLC28A1, EPAS1, PER1, PEX1, DAAM1, PLXNA4, SIN3B, STAP2, BSN, ADGRB3, ASXL3, CFL1, PDE11A, ZNF28, PLCB2, UBE2R2, CCDC71, CDH12, PLIN4, BMS1, AASS, SACK1C, NEDD9, WDR33, FLT1, ABCA1, CHDH, WDR19, EXD2, MTCH1, PRX, CNR2, CRELD1, MTCL3, BCORL1, PARP10, COBL, HECTD4, ABCD4, IFIT2, SNW1, ZNF732, C3orf49, SALL1, PTCH1, GSTA1, HSD3B1, PTTG2, HCAR3, C1QTNF2, ARHGEF10L, TLN1, PERP, FSD1, FZD9, HERPUD1, IMPDH1, CPAMD8, MS4A5, ASXL1, ALPK2, NUP210, IGSF22, POMT2, SP110, CARMIL2, CRACD, IFIT5, PRKACG, SFXN5, NADSYN1, NCOR2, ATP2C2, PDE6C, FRAS1, KCNQ2, OBSCN, MTA1, ZNF860, SPTA1, PCSK9, OR5M11, ZNF519, ADAMTS18, BPIFB3, LRP2, ZNF638, SENP2, GSDME, SLC28A2, KDM5A, DAZAP1, FNDC1, MYCBP2, PIKFYVE, RNF25, SLC6A5, RRM2B, DNAH9, OR52N1, TACC2, HIVEP2, NBEAL1, MGAT4B, BRINP3, CRYBG1, NME4, TEK, PLXDC2, ZC3H18, NEK10, FLG, RMC1, TMEM259, USP6, ADAMTS4, VPS13A, JAKMIP3, KCNB2, DHFR2, NANS, UTRN, LDLR, KLRF2, INPP5J, TMEM79, ANTXRL, NPAS4, SCYL1, NINL, MAPK9, RAB8B, KRTAP10-4, SDAD1, DMBT1, DNAH11, AGAP2, KRABD3, CDH1, EIF4G1, CCIN, H4C8, PYGB, TNC, ZNF35, GRK1, KCNH2, SLC6A7, DYNC1H1, LAMA5, PIK3AP1, KDM6B, ACRBP, F8, KMT2A, ARHGEF12, ELAVL3, GNL3, ANO8, CPNE7, OR1S2, ITGAE, CDR2L, VPS13D, LRP5, SH2D3C, MYOZ1, TGFB1, PIGK, NFATC1, ZNF554, NR2E3, RAD18, DZIP1L, NUDT17, OPLAH, SZT2, IL1B, OR8S1, KIF1B, NLRC5, KCNH4, SMG6, CNIH2, NLRP11, MFHAS1, C16orf78, TRIM42, EIF2S3B, LRRC59, GPSM2, LIPC, ERVV-2, HTR1B, PRRG4, PGBD4, CCDC175, SCP2, MS4A12, ZNF469, TLCD1, PINLYP, EFHD1, GUCY2C, ATOSA, AGO2, GSK3B, NPVF, RBM34, NDNF, PRDX3, MAN2B2, IDH1, JPH2, HNF1A, RFX2, NAV2, CACNA1G, ENO3, PPP3R1, SYNM, CHRD, HSDL1, VN1R2, ZBTB38, IKZF3, DCAF4, LDLRAD1, PTPRQ, TECTB, CCDC68, FANCA, ARHGEF18, TM4SF5, CCDC112, COL6A5, TAPBPL, TBC1D26, SULF1, ZNF607, CDH5, CENPE, ZNF761, ABHD16B, EPHA10, STRA6, CLCC1, VWDE, ECT2L, ABAT, GYPC, OR51D1, TMEM143, KRT82, ZYG11B, TEX52, TBL3, KRT73, MUC5B, ADAMTS14, CSPP1, SLC13A5, PIK3CG, GPR108, ZPBP2, COL7A1, NEMF, CA6, GABRA4, HASPIN, POC5, WNT5A, SLC25A26, ITGA2B, TXK, PLEK, MAOA, HYCC1, EN2, NAP1L1, NEK11, SPP2, CRIM1, TG, A2ML1, MMP2, BCAS1, ADGRV1, DIPK1B, MASP1, CAMKK2, PDE7B, KCNG4, SLC1A6, CCDC63, KIF26A, CCDC102B, VANGL2, ADAMTSL2, DCHS2, MRGPRX1, RIOX2, SIPA1L3, GSDMB, CTNNA1, AKAP6, GARIN1A, MYH7, CYP2S1, GPBP1, RAPGEF1, COL4A4, GET3, F13B, TAS2R41, SHROOM3, POLE, ANKRD62, PTPRH, ADAD2, FAR2, HEXB, AHNAK, MS4A7, TRIM29, ANKRD34C, NKX2-5, HYAL4, ACE, PPL, RIMBP2, NAP1L3, ABCA5, CCDC81, SPEN, OR6F1, PARP4, RELN, CCDC77, TERT, POLRMT, MYEOV, TUBGCP6, BRD1, NAGK, MTMR3, IFITM3, GUCY2D, PSG1, SAMD11, DNMT3A, ZNF341, CAPN9, MTHFR, IDUA, OR4N2, PNMA8B, SNX19, ADSS1, MADD, UGT1A1, FAM187B, RC3H2, PIK3R1, CTPS1, SAP30BP, MTF1, TBX3, EFTUD2, KRTAP10-9, CACNA1F, GLRX3, ADAMTS7, NTNG2, EYS, TRPM8, ACVRL1, KCNJ12, ZNF236, SLC24A3, GALNT14, LRPAP1, ALX4, TRIB3, PBX1, FEM1A, ADCY9, TSKU, AXIN1, EAPP, EPHA7, SEPTIN12, RYR1, SNX29, EXT1, FBH1, OR2G2, MUC16, HSP90B1, TBXT, KDM2B, WNT10B, STIM1, DCAF8L2, SEMA3A, ESPL1, SLC9A3, KLHL29, TTC39A, ZNF346, TRPM6, OR51S1, PRNP, DNAI7, DPEP1, TMEM132D, CABLES1, SLC39A8, USP47, SLC25A47, ZC3H4, POLR1A, OVCH1, COL11A1, EVC2, MAST2, PKHD1, CARD11, TRIM66, ADRA1B, ZNF318, ARHGEF37, MXRA5, LMBRD2, BCL9L, EFCAB12, TCP11L1, POLD3, SIL1, CELSR2, SYNE2, NOTCH1, PLCZ1, MS4A14, AK9, METTL2B, PRUNE2, RGL4, MRGPRX4, PTPN14, AHNAK2, CST11, PDLIM3, PPP1R15A, MEN1, C4BPB, ITGA3, MATK, ROBO2, ARMCX2, COBLL1, CCDC138, PROM1, CLSTN2, STARD9, IL27RA, CEACAM20, MAP1A, EXD3, ZNF169, TRMO, ANGEL1, ESCO1, ADGRD1, EIF2D, MMS19, PABPC4L, RAB3A, BAHCC1, TNFRSF1A, PLCB3, KLHL31, AOAH, THSD7B, CAPN15, ODF4, RAB3D, AOC3, FAM50B, HSPG2, ABHD11, ELFN2, PNMA8A, PIGX, NBEAL2, SLC11A2, MMP27, AGGF1, PLEKHH2, TGIF2LX, ZNF793, CREBBP, SELP, FANCM, ANO9, TAF4B, SHROOM4, GGN, TNFRSF6B, ZNF23, OR4C15, SMOC2, HS3ST4, WDR7, RAPSN, ZNF684, AJM1, C3orf22, MAGEB6B, ASAP3, OLIG2, ACSF3, UHRF1, TTN, TSTD2, BNIP2, CLEC12B, OR1I1, C4orf54, OR52L1, HIP1, HERC2, NT5DC3, SACS, SYNE3, C3, DVL2, TTC7A, REV1, CCNY, TDRD10, CDH3, TMEM273, JPH3, SPTB, ACKR1, OR7A5, TRIB1, LRRC14
Column: CNR2-6-e1746-s002.xls-26-Unnamed_0

Paper: PMC10026309
